Source: Rummagene, which extracts columns of genes from supplementary tables. Genes are given as human symbols even where the study used another organism, and not in the table's order.

Genes (5): COL1A1, COL2A1, GAPDH, ROCK1, SOX9
Column: fbioe-11-1137199.nxml--Name
Caption: was used as a reference gene. The sequences of the genes are shown in **Table 1**  Primers sequences used for qPCR analysesGAPDHCOL1A1RhoAROCK1AggrecanCOL2A1MohawkSOX9

Paper: PMC9950411
